Source: Rummagene, which extracts columns of genes from supplementary tables. Genes are given as human symbols even where the study used another organism, and not in the table's order.

Genes (9): EEF2 F10 F11 F12 F5 F7 F8 F9 FAM3D
Column: v1.xml-Table_1-Variable

Paper: PMC4234109
